Paper: PMC4975622
Source: Rummagene, which extracts columns of genes from supplementary tables. Genes are given as human symbols even where the study used another organism, and not in the table's order.

Column: v1.xml-Table_II-Gene; v1.xml-Table_III-Gene; v1.xml-Table_IV-Gene; v1.xml-Table_V-Gene; v1.xml-Table_VI-Gene
Genes (9): CHRNA2, CHRNA1, CHRNB2, CHRNB1, CHRNA9, CHRNA10, CHRNA4, CHRNE, CHRNA7
